Paper: PMC12686446
Gene lists read by software from the paper's tables and supplementary files (Rummagene). Names were converted to human gene symbols, whatever the organism studied; row order is not kept.

Column: 41597_2025_Article_6213.nxml-Table_1-Subject; 41597_2025_Article_6213.nxml-Table_4-Subject_ID
Genes (16): FAU RPS13 RPS24 RPS18 RPS21 RPS20 RPS19 RPS15 RPS23 RPS28 RPS27 RPS29 RPS26 RPS17 RPS16 RPS25
